Source: Rummagene, which extracts columns of genes from supplementary tables. Genes are given as human symbols even where the study used another organism, and not in the table's order.

Genes (10): TLX3, VEGFA, ID4, NR2E1, OLIG2, CIDEB, KIF2C, TOP1, FOXL2, CDO1
Column: bcr3237.nxml--Gene_symbol
Caption: change across the genome. A study into genome-wide DNA methylation by Novak and colleagues [1**2**]  Overlap of genes reported as hypermethylated in variant human mammary epithelial cells and as potential prognostic epigenetic markers in breast cancerCDO1CIDEBESR2 (ER-B)FOXL2ID4NR2E1OLIG2TLX3KIF2CTOP1VEGF

Paper: PMC4053120
